Paper: PMC13672106 (part 2 of 4)
Gene lists read by software from the paper's tables and supplementary files (Rummagene). Names were converted to human gene symbols, whatever the organism studied; row order is not kept.

Column: 41594_2026_1876_MOESM12_ESM.xlsx-WT_Fig_5_a-c_h-i-Genotype_WT
Genes (884): MRPL2, LONP1, BPHL, TIMM8A, PDPR, CCDC90B, MRPL46, ACAD11, RHOT1, ACOT13, APEX1, CS, GATC, BCL2L1, FPGS, HTATIP2, PC, SUCLA2, DMAC1, SARS2, ME2, SUPV3L1, HARS2, RSAD1, TRNT1, LYRM4, FASTKD5, MICU2, DMAC2, MRPL13, UQCC3, NSUN3, COQ7, SDHD, RAB24, ACSL1, TOMM20, COMT, NUBPL, MSRB2, TST, AGPAT5, PRELID1, NUDT19, SAMM50, VDAC3, GUK1, TMEM126B, FAM162A, RFK, LIAS, MRPS28, PCBD2, MT-ATP6, ALDH9A1, AIFM1, MRPL20, ATP5ME, NT5DC2, ATP5PD, MRM3, UQCR11, MRPL12, DGUOK, POLG, CMC1, GADD45GIP1, AKAP1, COA7, MRPL3, AK4, GCAT, SLC25A21, PPTC7, ATP5F1D, RIDA, MRPL34, NDUFV2, HSPE1, DBI, GTPBP10, CRYZ, ACAA1, DHTKD1, MRPS18C, ATP5F1B, NDUFS3, FBXL4, TIMM8B, MRPL9, STOML2, ATP5PO, COA6, MRPS17, NIPSNAP3A, MOCS1, HAGH, SLC25A35, MRPL21, UQCRC2, MRPL28, MCU, PTCD2, FDXR, RTN4IP1, TXNRD2, ARMC10, MIPEP, PDP1, PPIF, ACADS, DNAJA3, NFS1, COQ6, HIGD1A, PYURF, MPV17, COX19, MRPL30, TCAIM, KYAT3, RNASEH1, MRPS26, SIRT5, AFG1L, SELENOO, ALKBH1, NSUN4, RPIA, COX6C, UQCRC1, MTG1, TMEM143, MTX3, NDUFB3, NDUFAF2, SETD9, UQCRQ, DECR1, HSD17B8, MRPS15, TAMM41, KGD4, IDH2, LAP3, MRPS2, COX7C, RDH14, SUCLG1, EARS2, COX4I1, NDUFB8, TIMM13, MCCC2, BOLA3, NLN, RMND1, TOP3A, NDUFA3, NARS2, HEMK1, DMAC2L, FAHD1, TOMM7, MCUB, YRDC, NAXE, MRPL49, TMEM205, PTRH2, RARS2, MTRES1, METTL15, TFB2M, MMUT, MRPL15, ACADVL, CHCHD4, LACTB, MRPS35, MRPL41, PHB2, METAP1D, MT-ND4, PUSL1, SLC25A25, NIPSNAP2, HADHA, MTCH1, PRORP, FOXRED1, CISD3, MRPL47, NDUFB2, TRMT10C, HTRA2, PMPCA, PMPCB, ACADM, PRELID3B, NFU1, DCXR, ACSF2, FTH1, HSD17B4, SPR, HDHD3, MRPL23, NDUFA10, TFB1M, NIPSNAP1, MRPS22, MUL1, CYB5B, CHCHD3, RMDN3, QTRT1, MTO1, TIMCC, PTGR3, COQ10B, ALDH5A1, COQ9, SLC25A12, GLOD4, TIMM10B, MECR, METTL17, SCO2, MIGA2, GRSF1, PCCB, GLDC, CLYBL, PCK2, TSFM, PHB1, ELAC2, OSGEPL1, MRPL40, ATAD3B, PGAM5, NDUFB5, TIMM44, NADK2, TOMM40, CHDH, PUS1, PTRH1, GFER, SFXN3, SPG7, ALDH3A2, MRPL51, SPRYD4, MRPL37, MRPL43, MARS2, PPOX, NDUFB11, HADH, ALDH4A1, MT-CO2, ECI1, COQ2, SLC25A39, SLC25A14, PDE12, COX5A, MRPS27, TUFM, ACOT2, PRDX6, PNKD, SUCLG2, ISCU, MRPL1, ISOC2, MRPL57, GFM2, MRPS34, NLRX1, ATPAF2, SLC25A15, ALDH6A1, PDP2, ETFB, MIMS1, CYCS, NDUFS4, ABAT, SLC30A9, L2HGDH, SLC25A1, COA1, GLS, EXD2, PTCD3, PRDX4, TOMM22, PNPT1, PRXL2A, CMC2, FASN, HINT3, UQCR10, ADCK2, MFN1, MRPL44, NDUFV1, MRPS5, C15orf61, UQCRB, NDUFV3, MRPS18B, LDHB, COX15, FKBP8, PLGRKT, COA8, VPS13D, COX7B, ABHD10, LETMD1, LYPLA1, IMMT, GSTK1, SDHA, CISD1, MTERF3, RCC1L, PAICS, TIMM29, DUT, ATP5F1A, NDUFS7, OXCT1, FARS2, HMGCL, HIGD2A, PRDX5, ACSS1, PDK1, COQ4, TMLHE, ACAT1, CDK5RAP1, SSBP1, BID, ATPAF1, MT-ND2, GRPEL1, COX5B, MTFR1L, TMEM70, MRPL4, ERAL1, SLC25A32, ARL2, NUDT8, THEM4, MICU1, ROMO1, MTARC2, MRPL54, GPT2, CHCHD1, MTHFD2, CLPB, COX18, MAIP1, PGS1, GPAM, MPST, MRPL11, BCKDHB, QDPR, POLDIP2, CHCHD6, GCDH, ENDOG, MTX2, SERAC1, MTG2, MRM2, MCAT, PREPL, TRUB2, SLC25A51, SLC25A33, MRPS11, NDUFA9, RHOT2, FHIT, GTPBP3, CAT, MAOB, SDHAF1, NDUFB4, MRPL42, NDUFB9, PPA2, TMEM11, C6orf136, MICOS10, MRPS9, CLPP, TDRKH, TMEM65, CARS2, ATP23, OMA1, ARG2, DNLZ, PNPO, OAT, NDUFA5, MARCHF5, ACO2, PDK3, PDF, DLST, SUGCT, SLC25A24, MTPAP, RPUSD3, FASTKD4, OGDH, SFXN2, DHRS1, REXO2, GUF1, PAM16, CPT1A, METTL8, DLAT, MPV17L2, PNPLA8, NDUFAF7, PARK7, DBT, MRPL32, MRPS16, C2orf69, CCDC127, OXNAD1, UQCRH, MPC1, FECH, PHYH, SLC25A44, NDUFA13, YBEY, TIMMDC1, ABCB7, GLRX5, MRS2, NIT2, BNIP3, RMDN1, POLRMT, ECHDC1, MTERF1, PTGES2, ATP5PF, DIABLO, MRPL39, BCS1L, PET117, TIMM17A, MGST1, AUH, MRPS18A, MRPL17, CBR3, IDH3G, MRPS31, SLC25A10, SLC25A5, ABCB10, FXN, D2HGDH, ATPSCKMT, BCAT2, UQCRFS1, HTD2, AURKAIP1, TIMM9, NDUFC2, LYRM7, NDUFS1, IDH3B, GFM1, NDUFAF8, BCL2L11, AASS, ALAS1, ATP5MG, SURF1, MRPL24, MT-CO1, HDHD5, MTFP1, NDUFA11, MTHFS, AK3, SLC25A13, CYB5R3, SLC25A11, PYCR2, PDSS2, NUDT6, ALDH1L2, MTERF2, DTYMK, DAP3, CHCHD7, TRMT2B, NME4, SUOX, IDE, SLC25A22, TOMM6, NDUFS6, MACROD1, HIBADH, STOM, MAOA, HSD17B10, HADHB, LYPLAL1, OXSM, IARS2, SND1, PDK2, TTC19, ATP5MK, NDUFAF4, SLC25A16, YARS2, MRPL38, SLC25A42, SOD1, SLC25A23, AARS2, MRPL33, WARS2, LETM1, PTCD1, MRPL53, NT5DC3, SLC25A6, MDH2, MRPS30, ATP5F1C, CRAT, MRPS7, VDAC1, FASTKD2, MT-CO3, THG1L, MYO19, PARL, SMIM8, FDPS, BCKDHA, TIMM50, FUNDC1, POLG2, FIS1, ACLY, MRPS10, VARS2, TIMM23, BCL2L13, MRPL10, MPC2, PISD, C8orf82, MRRF, DHODH, TRMT1, STX17, MCL1, APOO, NDUFS2, NDUFAF6, MCUR1, SLC25A3, MRPL14, COASY, MMADHC, DHX30, MIEF1, CCDC51, MFN2, SLC25A19, ACADSB, NDUFS8, ALDH2, MGME1, SDHAF3, TSPO, PXMP2, COX8A, SYNJ2BP, CPT2, PDHA1, XPNPEP3, COMTD1, MGARP, AHCYL1, COXFA4, ECH1, HINT1, AK2, GDAP1, IVD, SLC25A29, SMIM20, DNAJC11, DNAJC30, ABCB8, SLC25A20, MTX1, ETHE1, MRPS25, ATP5F1E, MTCH2, TMEM126A, PCCA, MFF, NDUFC1, TRMT61B, UQCC4, MRPL27, BAK1, SLC25A40, UQCC1, CLPX, TIMM17B, MRPL16, MTARC1, BAX, TFAM, VDAC2, ACOT9, NDUFA6, APOOL, ACAD9, SPTLC2, ACAA2, NDUFAF3, GATB, QRSL1, COX16, DUS2, COX7A2L, ECHS1, SOD2, MCEE, AADAT, MRPS12, GTPBP6, ACAD8, DNAJC19, COX6B1, PYCR1, CYC1, MT-ND5, MTFR1, TRAP1, TOMM40L, ATAD1, COQ5, TRMT5, NIT1, MTRFR, PDHB, PDSS1, NOA1, COX7A2, ETFA, NGRN, TMEM14C, MIMS2, MIGA1, FAHD2A, MRPS33, SLC25A30, NDUFA12, TXN2, PLD6, ECI2, ARMCX3, EHHADH, DHRS4, HSPA9, TRIT1, PRDX2, MT-CYB, TRMU, GSR, GPX1, PDHX, PRDX3, MCCC1, STARD7, NDUFB10, ANTKMT, ISCA1, ETFDH, HCCS, ATP5MJ, NDUFA8, IDI1, COQ3, ATP5PB, AGK, CPS1, GLUD1, MIX23, COA3, ACSS3, DGLUCY, SLC25A28, CRLS1, PLPBP, HSCB, GSTZ1, FASTKD1, NDUFAB1, LIPT2, PET100, PRKACA, SFXN4, ABHD11, MTERF4, MRPL19, SDHB, SLIRP, MTHFD1L, MRPL55, IDH3A, ATP5MF, NNT, GARS1, FKBP10, MRPL48, OPA3, NIF3L1, OXA1L, TEFM, PEX11B, OPA1, TMEM177, MRPL58, C1QBP, OCIAD1, NDUFS5, PITRM1, TIMM22, THNSL1, IMMP2L, TMEM186, HSPD1, ETFRF1, IMMP1L, ATP5IF1, COQ8A, ALDH7A1, MTRF1, NME3, MTFMT, COX14, HINT2, CHCHD2, MIEF2, SLC25A4, NDUFA1, SIRT3, COX6A1, SFXN5, MRPS23, TARS2, MTIF2, MT-ATP8, SDHAF2, MRPL18, TOMM5, CPOX, NDUFB1, GRPEL2, ACSF3, AFG3L2, MICOS13, CBR4, EXOG, NSUN2, ABCD3, NDUFA7, PTPMT1, ATP5MC3, ECSIT, ALDH18A1, NDUFAF1, FASTKD3, YME1L1, LYRM2, NUDT9, NME6, MRPL50, KARS1, IBA57, UNG, SCP2, SDHC, SLC25A38, MRPS14, MRPS24, LARS2, TACO1, HSDL1, AKR7A2, RBFA, BCKDK, NOCT, SMDT1, NDUFB6, SDR39U1, TIMM10, MTIF3, SFXN1, GOT2, SLC25A26, MGST3, MRPL22, TOMM70, ANGEL2, FUNDC2, VWA8, MRPL35, ATAD3A, GHITM, GLRX2, MAVS, NDUFAF5, FLAD1, FH, COQ8B, GPD2, DARS2, HEBP1, LRPPRC, SHMT2, MRPL52, DLD, NDUFA2, MTRF1L, NDUFB7, RDH13, MT-ND1, ALDH1B1, COX20, SCO1, ACAD10, ALKBH7, DCAKD, MISO1, SLC25A46, USP30, MMAB, SDHAF4, MRPS6, BCL2L2, ACP6, COX11, UQCC2, TIMM21, SLC25A36, HSDL2, MRPS21, HIBCH, RPUSD4

Column: 41594_2026_1876_MOESM12_ESM.xlsx-ICP55_Fig_5_a-c_h-i-Genotype_ICP55
Genes (884): MCL1, NUDT8, MRPL30, SFXN2, MRPL24, MRPL10, NT5DC2, FASTKD1, RBFA, DAP3, GUK1, MRPL35, ATP5PF, METTL15, SCO2, SLC25A10, TOMM40, UQCRC1, BAK1, VPS13D, CCDC127, MRPL2, METTL8, MOCS1, ALDH7A1, GDAP1, COQ4, CLYBL, MRPS11, ATPAF1, TIMM44, RCC1L, TMEM177, GPD2, MRPS7, CYCS, ACOT2, DMAC2, TXNRD2, MTG1, IDI1, TDRKH, NSUN2, CROT, RNASEH1, QDPR, NDUFAF8, UQCR11, SAMM50, MRPL55, SPTLC2, APOO, CHCHD6, MRPS35, IDH3G, AADAT, EARS2, PRELID1, PDE12, CPOX, ACADS, NIT1, SPRYD4, PREPL, COQ5, MRM2, SUOX, YARS2, NME4, TMEM126A, GATC, TTC19, CHDH, MMADHC, OAT, COQ3, TIMM13, MCEE, MRPL42, TEFM, DTYMK, MTERF2, MIMS1, SLC25A19, MRPS21, TFAM, MAIP1, HIGD1A, LONP1, HARS2, SUCLA2, MRPS18C, MALSU1, PNKD, PMPCB, SPG7, MRPS33, MT-CO3, BCS1L, COX20, PAM16, SHMT2, HINT2, SLC25A36, FH, ALKBH1, NDUFAB1, TOMM22, MTFP1, PRDX3, MRPL41, DUS2, SELENOO, MIEF1, OGDH, SIRT3, COMT, ACP6, NDUFB7, SCP2, ATP5F1C, PRORP, MRPL14, ATP5F1B, MMUT, AKR7A2, BCL2L1, SERAC1, TMEM205, C8orf82, BCKDK, NUBPL, PGAM5, CHCHD1, THEM4, HSDL2, GFM1, MISO1, QRSL1, NARS2, UQCRB, RPIA, POLDIP2, COQ7, APEX1, MT-ND1, RMDN1, FASTKD4, MARCHF5, L2HGDH, NDUFAF4, ATP5ME, MRPL57, ALDH6A1, SFXN1, NDUFS6, CHCHD7, MRPL4, MRPL43, MFN1, ISCA2, DMAC1, BAX, ETFRF1, CLPP, UQCC2, MRPL12, NDUFB5, TOMM40L, ACOT9, MT-ATP8, SCO1, MRPL27, MTPAP, LYRM4, ACADSB, PTGES2, MRPS27, MPV17, MCAT, ACSS1, RIDA, UQCRH, GPT2, ABCB7, MRPS14, NOCT, FDXR, MGME1, NIF3L1, COX7A2L, MTERF3, OMA1, MFF, DBT, MRPS31, LETM1, TOMM70, GPX1, SDHAF2, VWA8, HDHD5, GLUD1, SND1, PHB1, DDX28, MRPS10, SLC25A39, MICOS10, MRPS22, ACSS3, SLC30A9, COASY, MRPL38, POLG, PDSS1, ANTKMT, MMAA, MRPL3, TOMM5, FASN, HIBADH, CYC1, KGD4, AGPAT5, MTARC2, MRPS15, EHHADH, TIMM23, GCDH, NDUFC2, PPOX, PXMP2, MTHFD1L, NDUFB10, KYAT3, NDUFS7, CRYZ, UQCC3, MECR, NME3, IDH2, ATP5MG, PPTC7, MRM3, REXO2, SLC25A13, TRMT1, LYRM7, MTFR1, OSGEPL1, IMMP1L, COA3, FUNDC1, CPT2, MCCC2, TCAIM, TXN2, PAICS, GOT2, COQ2, EXD2, ACAD8, ECHDC1, ACADVL, TIMCC, C6orf136, BCL2L13, TIMM29, MIPEP, TOMM7, NDUFAF7, SDHD, SDR39U1, NDUFB9, ALDH2, PYCR2, THG1L, UQCC1, MDH2, SLC25A32, MRPS18B, MRPL20, ALDH1L2, C2orf69, AGK, PCCB, FBXL4, TRUB2, HINT3, SOD2, SDHC, NUDT9, PITRM1, MTRF1L, MRPS23, PMPCA, MTCH1, MRPS12, MT-ND5, GLDC, COMTD1, OCIAD1, SDHB, FARS2, ACAD9, COX6B1, HEMK1, ACAD11, USP30, ERAL1, ATP5PO, RTN4IP1, NDUFC1, CLPX, PISD, MTCH2, NDUFA11, DHX30, DHRS7B, HTATIP2, PC, SDHAF4, MICU1, ABCB8, GUF1, MTFMT, SLC25A12, MPST, PGS1, HADHB, DARS2, MRPL54, COA8, NDUFV2, FIS1, MAVS, DLD, MTX3, ETFB, TIMM8B, ATP5MK, HTRA2, RMND1, TOMM34, TOMM6, GFM2, MTIF3, AK2, RHOT2, SOD1, MRPS30, TMEM14C, SMIM20, ACLY, CYB5B, PYURF, MRPL21, LACTB2, SLC25A4, UQCC4, MRPL17, ECH1, SLC25A1, SARS2, IMMP2L, CISD3, DHRS4, MIGA2, COX19, MACROD1, CRLS1, MRPS28, MT-CYB, PDK3, PTPMT1, ISOC2, SLC25A3, FPGS, PEX11B, ALDH3A2, MPC2, PTCD2, MRPL9, MRPL51, SLC25A35, MRPL23, SDHAF3, ELAC2, NME6, TMEM11, LIPT2, DIABLO, MRPL11, LAP3, RAB24, IBA57, MFN2, ACSF3, COQ9, QTRT1, COA4, GTPBP10, ETFA, MRPL37, MT-CO1, GLRX2, STX17, PHB2, GTPBP3, RDH14, GLS, MIEF2, MTX2, ABHD11, PTRH2, GTPBP6, OXA1L, THNSL1, IARS2, SURF1, NDUFA13, DLST, SETD9, MCU, SMIM8, LIAS, TIMM10B, PLD6, COX11, ALAS1, ATAD1, ACAA1, AIFM1, TFB1M, DNAJC19, COX15, FKBP8, NDUFS2, NDUFV3, ECI2, HSD17B8, RDH13, IDE, HEBP1, DUT, SLC25A16, GRHPR, POLRMT, MRPS34, MTERF1, ATP5MF, SLC25A40, TRNT1, MTARC1, RFK, ABHD10, METAP1D, NDUFS5, UNG, ACACA, MT-ND2, AURKAIP1, APOOL, PLGRKT, TRAP1, HINT1, TRMT5, ATAD3B, NDUFB8, ARMC10, CCDC51, COQ8B, CYB5R3, AKAP1, NDUFS3, MGST1, AHCYL1, MRPL44, MRPS26, HIBCH, MPV17L2, C15orf61, NDUFA1, NUDT19, GRPEL1, PDK1, TRMT61B, MIMS2, LRPPRC, HADH, XPNPEP3, MTERF4, PYCR1, SLC25A5, HTD2, TMEM186, FAHD2A, FDPS, OPA3, SLC25A30, STOM, SFXN4, RPUSD4, TIMMDC1, TST, ACSF2, MCCC1, ISCA1, DNAJC30, NDUFB2, GHITM, MUL1, TRMT10C, CHCHD4, ANGEL2, SLC25A33, UQCRFS1, GLRX5, MRPL40, SUGCT, GSR, MRPS24, MRPL34, HADHA, MRPL48, ATP5PB, NNT, NDUFA10, ACOT13, DHODH, NDUFAF5, PDPR, PTRH1, VDAC2, MT-CO2, SMDT1, LYPLAL1, PCCA, RARS2, NT5DC3, TAMM41, MGARP, HSDL1, NDUFA9, COX4I1, CLPB, ALDH4A1, NDUFAF2, PDP2, BPHL, SDHA, PARL, DCXR, COA7, RPUSD3, SUCLG1, UQCRC2, NAXE, BCAT2, PPA2, COX6A1, LETMD1, ECI1, PDF, SLC25A26, GLUD2, ATP5PD, GLOD4, ACAD10, COQ6, PDHB, MSRB2, MGST3, MTRFR, SLC25A29, PRXL2A, GATB, FASTKD5, ABCB10, SLIRP, LYRM2, PLPBP, MRPL18, NDUFAF6, SUCLG2, NDUFS4, TUFM, TMEM65, METTL17, GARS1, MYO19, MRPS25, GSTK1, TOMM20, MRPL53, NDUFV1, MRPL46, EXOG, OXCT1, PUS1, NDUFA12, FOXRED1, MPC1, ADCK1, HDHD3, GRSF1, MTX1, CBR3, FTH1, NAXD, MTG2, LDHB, BCKDHB, MRRF, SFXN3, PRKACA, MTHFD2, SLC25A51, PARK7, IDH3B, BCL2L2, CBR4, ACSL1, NDUFA3, SLC25A38, MRPL39, TSFM, PRDX6, UQCR10, ATP23, AK4, KARS1, HSD17B4, ATPAF2, FLAD1, ACAA2, MRPL49, TRIT1, GSTZ1, TIMM22, COX14, GOLPH3, CDK5RAP1, COX18, MRPL50, ATP5F1E, ETFDH, ACO2, TMLHE, MIX23, SLC25A23, BID, SLC25A6, BCL2L11, COA1, MRPL15, FXN, NSUN4, ECHS1, NDUFB1, ENDOG, MICOS13, NLRX1, UQCRQ, SLC25A46, PPIF, MARS2, SLC25A25, MICU2, PNPO, COX8A, NDUFB3, PTGR3, OXSM, PRDX5, AFG3L2, FUNDC2, ATP5MJ, PDHA1, NIPSNAP1, ATAD3A, PNPLA8, PDHX, SLC25A28, HSCB, COA6, STOML2, SDHAF1, ARL2, C1QBP, NIPSNAP2, DMAC2L, CAT, COQ8A, YBEY, CHCHD2, STARD7, PDK2, MRPS17, COX7B, SLC25A11, NIPSNAP3A, TSPO, NDUFB4, MRPL52, MAOB, CISD1, MRPS2, TRMU, MT-ATP6, HSPE1, SLC25A22, SUPV3L1, ALDH1B1, SLC25A44, MT-ND4, ALDH18A1, BCKDHA, ABAT, DNAJA3, TIMM9, RSAD1, HSD17B10, TMEM126B, HCCS, MMAB, SLC25A24, CARS2, ALDH9A1, NDUFS1, FKBP10, RMDN3, NOA1, NDUFA6, COX5B, TIMM50, AUH, PRDX2, TIMM21, PARS2, TACO1, SSBP1, NFS1, NADK2, DECR1, PCBD2, NDUFAF1, PTCD1, ARG2, MTRF1, OPA1, MRPS6, ACADM, MTO1, SLC25A42, MTRES1, FASTKD3, MRPL13, MRPS5, TIMM10, ISCU, YRDC, HAGH, MTFR1L, TIMM8A, TOP3A, MRPL19, TARS2, COX16, TRMT2B, MRPL22, ATP5F1A, YME1L1, PET100, AK3, NDUFAF3, CPS1, PRDX4, GPAM, TIMM17B, ALKBH7, NDUFS8, DNAJC11, COX5A, POLG2, MCUR1, MRPL16, CRAT, MRPL33, TIMM17A, SLC25A14, HSPD1, DGLUCY, IMMT, MRPS18A, SIRT5, LYPLA1, MRPS16, FASTKD2, ME2, CS, IVD, PHYH, COXFA4, ALDH5A1, MTIF2, MRPL1, LARS2, FAHD1, NDUFA7, SLC25A15, HIGD2A, NDUFB11, COX7A2, NDUFA2, OXNAD1, VDAC1, CCDC90B, MCUB, CHCHD3, GRPEL2, TMEM143, PDP1, PNPT1, BNIP3, MRPL58, DHTKD1, NUDT6, HSPA9, SPR, NDUFA5, NDUFA8, TFB2M, ATP5IF1, ECSIT, TMEM70, NDUFB6, GFER, COX7C, COX6C, DNLZ, VARS2, ROMO1, MTHFS, AASS, AARS2, MRPL32, RHOT1, SYNJ2BP, DGUOK, NLN, WARS2, ATP5MC3, MAOA, MRPS9, CMC2, MRS2, CMC1, MRPL47, SLC25A20, PTCD3, DCAKD, FHIT, SLC25A21, VDAC3, PRELID3B, GADD45GIP1, SFXN5, CPT1A, ATP5F1D, GCAT, ETHE1, PCK2, FAM162A, DBI, PDSS2, NIT2, IDH3A, NGRN, ACAT1, PET117, MRPL28, ARMCX3

Column: 41594_2026_1876_MOESM14_ESM.xlsx-ED_Fig_1a-Data_can_also_be_found_in_Supplementary_Table_1
Genes (1072): MRPL32, MTPAP, CCDC90B, IDH3G, ENDOG, GLYATL1, MRPS7, SUPV3L1, ZCCHC12, USP53, FAM90A3, DIRAS3, YBEY, HADHB, MCAT, RIPOR3, MMD2, NDUFB5, MARS2, NGB, PEX3, RPL36, DIPK1C, ALAS1, ECH1, LARS2, FAM90A18, HDHD3, COX4I1, C15orf61, DLST, ZNF669, SF3B3, SURF1, HECW1, GALC, CYP24A1, HAGH, PPP1R36, MRPL28, GLUD2, PDHX, FAM193A, AFG3L2, TMEM216, ARG2, PARS2, METTL25B, CFAP221, PHYKPL, MSH3, IDH3B, DNAJC19, ADPRS, MRO, COX6C, COX7B2, MRPL21, COX5A, FDX1, KYAT3, NDUFC1, KCNJ1, RUNDC3B, FAM3D, DDIAS, NDUFAF1, ERAL1, HS3ST5, NDUFS3, LTBP2, RPL37, PGAM5, RSAD1, DECR1, MTERF3, GARS1, TRPM8, RDH14, NECAB2, COX8C, COQ10B, GCAT, FAM171B, METTL17, TRMT10C, BOLA1, NDUFS8, HINT2, SPRING1, CATSPERD, PDP2, SMURF1, C1orf53, MRPL58, FCF1, EFNA4, VIM, SMIM10, RMND1, C10orf67, ACAA2, NDUFA2, COX11, PLN, RIPOR1, EBAG9, MRPL38, OAT, GLYATL1B, GNA12, PDK1, DUSP26, COX18, GUF1, GMCL1, UXS1, NUBPL, AK4, GPT2, DCAF5, DELE1, TMEM69, ATP5MG, CTDNEP1, REXO2, IARS2, THEM4, B4GALT6, NDUFA12, C21orf140, MRPS14, ME2, AUH, GTPBP10, FNIP2, ATP5PO, H2AL3, MRM2, RFT1, AASS, AP5M1, PTRHD1, GPX1, ISCA2, HADHA, NAXE, BEST1, EXOG, PANO1, LIAT1, PPP1R14A, EXTL3, MRPL37, LINGO1, ACSL6, COX7A2, DTL, BBS2, SSBP1, ATG16L2, COX5B, MICU3, NIT1, UNC13D, DENND2D, AADAT, UQCC1, ACOT9, PRODH, PIGX, RTL8B, WSCD2, NDUFS2, SPACA9, SLC35A3, NFU1, IDH2, ABCD2, PYURF, MRPS34, MRPL12, PDP1, ECI2, RPL37A, PCBD2, MRPL36, TRMT2B, CDK5RAP1, MRPS2, TMEM101, NCBP2AS2, DIPK2A, ALDH18A1, ACSM2B, ALDH1B1, KRT6A, TOP1MT, SCFD1, MCUB, BPNT1, DAP3, CADM2, MRPS11, DOCK9, AGMAT, ATPAF2, ACSS3, SPATA20, USP30, MRM1, NOCT, MRPL20, FAM90A7, ATP5PF, FBXL4, CPOX, EOLA1, HARS2, CHDH, MTERF4, PIMREG, OPA1, GABRQ, MRPS24, CDK17, TXN2, MRPS30, CXorf58, CPVL, THAP3, PLCXD2, ISCU, FAM162A, SUOX, PHYH, ECHDC3, PPL, THEM5, ACAD10, OXA1L, CLPB, RPUSD4, TXNRD2, NUS1, SLC7A3, PDSS2, GID4, MRRF, TACO1, MTARC2, DDX28, PIWIL1, MTO1, TRMT61B, OXSM, PRLH, ALDH4A1, ZSWIM2, FAM81A, KIAA2013, PLA2G3, COQ8B, IDE, MRPL34, A4GALT, NOA1, ATRN, SQOR, MCCC1, BTBD6, CHPT1, HSPA9, TMLHE, MRPL57, STX16, RPP38, ACAD9, GFM2, AIFM1, PNPO, SLC9A6, GOT2, NUDT9, RPL35A, LAMTOR2, HSD17B8, NPEPPS, DHRS4L2, RPL21, SELENOO, MRPL27, METAP1D, CABYR, C15orf62, PTRH1, PYCR2, RBFA, GLYCTK, NDUFS1, CBR3, CRLS1, MRPL46, BCAT2, L2HGDH, MLYCD, DACT2, MRPS17, NUDT13, TAL2, MRPL48, NDUFB11, AKR7A2, ACAD8, DGUOK, PHKA1, MAIP1, ATP5PB, SSU72L6, ASMTL, GCLM, PARP2, LEUTX, AGK, METTL8, C22orf15, HDHD5, SENP2, DUT, COX16, FASTKD4, UQCRH, PCCB, CKMT1A, FAM90A19, NDUFAF5, CMPK2, MRPS28, FASTKD1, POLRMT, CHST5, FITM2, NDUFB8, YARS2, PLPBP, PISD, NDUFA7, CENPV, MATCAP2, MRPL49, OGDHL, ABCA5, ATP8A2, ANKRD24, GLOD5, PTCHD1, GLRX2, IFT74, NME4, THG1L, SIRT5, FAM90A15, ALAS2, B3GALT6, FAHD2B, GMCL2, MYG1, CCDC51, DFFB, PARL, LIAS, MRPL53, LETM1, CCNP, SHMT2, MLDHR, SHISA8, TNFRSF12A, MICU2, ECHS1, CYP27A1, MRPS22, AURKAIP1, DOK5, IDH3A, HOGA1, FARS2, DMAC2, DNAJC30, DNAJA3, GADD45GIP1, LETMD1, RPS17, ETFDH, KRT4, COX7A1, MRPS18B, MRPS5, CA5B, SOD2, KLK11, ACAT1, SNAP47, ABCB7, NSMF, MGME1, LDHAL6B, MRPL19, GRPEL1, H3Y2, MRPS16, TMEM256, ACP6, TBC1D32, TMEM70, SLC2A11, AFG1L, DCAF17, NDUFV2, CYP11B1, MTIF2, NARS2, PXMP2, GCDH, C8orf82, SCO2, HCFC2, RPL13A, RPL32, NUP188, MRPL1, PHB2, GLDC, ABCD1, GLUD1, CLPP, MTG2, ATP5IF1, NDUFB9, PXDC1, ZNF268, ATP5MC1, NIPSNAP3B, MRPL33, FHIP1B, OXNAD1, HSD17B10, MTFMT, MPV17L2, SSU72L1, COQ9, MRPL17, ATP5MGL, CA5A, B3GALNT2, NDUFB2, COX15, GLRX5, ACADL, ERG28, KRT27, FBXO33, PUS1, NT5M, MRPL55, ACADSB, ARHGAP22, SPRYD4, RPL15, MSRA, COQ2, DARS2, SDHA, MTHFD1L, ACSM5, DTX3L, MRPS35, MOB3B, FAM47E, MMAA, SDHAF3, SDHB, APOOL, TST, PMPCB, STK35, CYB5D2, TRNT1, SLC22A31, UQCRC2, PANK2, STAR, MRPL14, SUCLG2, REPIN1, RIDA, SLC7A2, MCU, OTOP3, AP1G1, GCSH, FECH, COQ6, SSU72L4, HMGCS2, CSKMT, ECI1, NIPSNAP2, TCAIM, ATP6V1B2, MRPS15, ACSM3, MYZAP, CLSTN1, AP3S2, VN1R4, ARL13A, USP54, ACADS, FH, C11orf21, RPL34, MRNIP, DHRS2, GTPBP3, SPG7, NDUFA10, FGF22, MRPS25, FDX2, FAM90A5, TMEM37, QRSL1, DIABLO, MOCS1, MECR, RSPH3, FN3K, GLS2, MRPL41, NTHL1, TICRR, APOLD1, NIPSNAP3A, TTC19, PAM16, MRPL11, SMIM10L2A, SLC19A2, RAPGEFL1, ATP5F1B, METTL9, ZNF287, CCDC191, NAGS, PPTC7, PRAME, SDHAF2, TSFM, IQCF6, LRPPRC, HEMK1, PPIF, MTERF2, PITRM1, UQCRFS1, SMDT1, STOML2, KRT20, NNT, CYP27C1, COX7C, SDHC, PNPT1, KCNJ14, SNRPE, GRPEL2, COQ3, MGAT4C, MRPL10, DNAJC4, NWD2, MAPK11, ELMOD1, HTD2, HS6ST1, SUCLA2, HIP1, TRMT1, FAM90A20, MPV17, MGAT5B, APOO, SARDH, WDR90, NDUFS7, ACOT11, TRIT1, SSU72L3, FAM131A, ACOT7, ATP5ME, PPM1K, MSRB2, MRPS31, MRPL2, CYP11B2, ECHDC2, MRPS27, PDHA1, MRPL22, GFM1, MUTYH, MRPL52, NUDT6, DIS3L, GPAA1, SSU72L5, SMAD6, C1orf174, VARS2, NIPSNAP1, ASPDH, HS3ST2, DNAH5, NUDT17, EHBP1, NDUFA9, FTMT, MACROD1, MRPL51, STARD7, MRPS26, KRT78, BDH1, TFB2M, TMEM223, MIMS2, PDE12, SDS, PIGA, CKMT2, UNC50, PCK2, MRPS12, ECSIT, COA8, PLAA, CIT, EHD2, ETHE1, ZNF593OS, THSD7A, MCEE, GRSF1, RPS13, HIBADH, DGLUCY, RCC1L, TMEM143, PTPN21, MRPL9, ANKRD60, MRPL4, SPACA3, SLC25A43, TIMM29, POLDIP2, EHHADH, DHTKD1, NFS1, OXCT2, FXN, ALDH1L2, PGAP4, NLN, EEA1, ACSM1, NT5DC3, CPT2, TUFM, MRPS18C, CCDC54, MINPP1, FMC1, SETD9, WDR31, FOXRED1, LYRM1, TIMM50, CHSY1, NADK2, MICU1, UQCC4, GPD2, AQP3, NOP16, FAM90A16, ISCA1, BMP7, EPB41L5, SMAD7, ERAP2, PDK2, MRPL3, MALSU1, VWA8, BEST4, GCNT1, MTHFD2L, GTPBP6, CS, RNLS, CDC42EP4, COQ7, ATP5F1D, TRPC7, HADH, HSCB, COXFA4L2, SLC30A9, CYB5R4, KRT6B, MDH2, FAM90A22, BCKDHA, RNASEH1, IMMT, PXMP4, PDHB, MMD, GRAMD1B, COX8A, NEK11, EPB41L4B, MRPL30, SMIM26, MIMS1, TLCD1, TTC39B, EOLA2, ITLN2, COX7B, COX6A2, COX10, TK2, SPATA17, MRPL47, TRMT112, TFAM, MPPED1, EPHX4, SUGCT, DCBLD2, TPH2, GSR, TMEM177, GLS, MRPL35, MYL10, NDUFAF3, FPGS, ETFA, SLC24A4, C1QBP, GLT1D1, CYP11A1, TRIM48, CYP27B1, RMDN1, ALDH6A1, B3GALT2, DIPK1B, MRPL40, UBE2F, NUDT2, PTCD3, LRIF1, FASTKD5, NDUFAF7, AARS2, MRPS18A, LYRM2, TMEM160, COA1, RERG, NDUFS4, ZNF395, OSGEPL1, CYC1, TIMM44, PDPR, ADCK5, GLOD4, RYK, BCO2, PRSS57, LAP3, PRORP, IVD, ALG3, MRPL50, BTBD16, RPP40, PINK1, PTGES2, UQCC5, FAM90A10, DHRSX, ZIC4, FDXR, CHODL, NUDT8, ACADVL, TOP3A, PTCHD4, MCCC2, CLPX, THNSL1, MGARP, BPHL, PIM1, MTG1, PC, OGG1, QDPR, MPV17L, GAL3ST3, NGRN, FRMD3, HYI, RPUSD2, ANKRD18B, ATP5F1C, SSU72L2, ALDH7A1, LYRM4, CEP89, COX6A1, MTFR1, PBOV1, CFAP77, F2R, SIRT4, FAM185A, SUCLG1, TARS2, MMUT, PCCA, UQCRC1, ALDH2, MCCD1, LONP1, ATP5F1E, OGDH, OMA1, ATPAF1, TBC1D16, AQP6, ANKRD62, MRPL24, LOC112268390, NDUFV1, SPMAP1, GATM, ERI2, SLC32A1, NUDT19, COQ5, ATP5MC2, DLD, CARS2, MRPS10, RGS10, ETNK1, DHODH, CISD3, HIBCH, CYP4V2, CPS1, HSDL2, ACSM6, SDHAF4, SEMA4G, PMPCA, HSPD1, ZCCHC18, SMIM10L3, MTRF1, TNS2, FAM90A14, OXLD1, FAM90A11, MRPL44, GALNT8, NDUFV3, IBA57, C5orf63, FAM90A24, TECRL, ATP5F1A, CDRT15, DNLZ, GTPBP8, MYCBPAP, NIF3L1, OXCT1, KRT6C, CLEC16A, POLG2, NDFIP2, NOL9, MIPEP, SIRT3, C15orf40, RPS15A, LYRM7, PDSS1, ALKBH7, POLG, FAM90A9, MRPL16, BCKDK, NDUFAB1, CCDC137, TMEM186, AMT, KLHL4, EARS2, TRMU, GATC, RPUSD3, DMRTC1, ZPBP, MARCHF9, MRPL43, BOLA3, CDK18, ABCB8, BRINP2, MRPS21, TRMT5, FRMD5, HPDL, B4GALT5, FAHD2A, COX4I2, MRPL18, FAM90A23, MAP6D1, UFD1, ACSM2A, SARS2, CFAP45, PRDX3, LRGUK, COQ10A, ACO2, FAM90A12, WARS2, TINF2, TMEM65, RAMP2, PNKD, TWNK, LOC124906262, ACSF2, CLYBL, DLAT, PHF8, GATB, MTRF1L, SMIM10L2B, NDUFS6, SLC25A1, MTIF3, MRPL54, SIAH3, MMADHC, MMAB, MTRES1, MRPL45, ACADM, CDH24, DBT, ACSF3, KRT25, FAM90A8, PRDX5, TRAPPC5, CILK1, FAM90A13, MRPS9, AGXT2, CASD1, TMEM87B, MTHFD2, UQCRHL, FAM90A17, TOMM20L, RSAD2, C1orf94, CIDEC, SARM1, GATD3, PTS, FGF23, SDHD, DMGDH, LACTB2, ALDH5A1, SLIRP, ETFBKMT, PHKA2, RPL19, LIPT2, DNASE2B, ACSS1, ASB8, SH3BP1, TRAP1, RADIL, ECHDC1, KCNS1, ADHFE1, CEP41, RTL8A, SUN3, PDHA2, RTN4IP1, CCDC70, MYOCD, CAPN14, GHITM, XPNPEP3, PGS1, PDK4, DHRS4, NCKAP1, MRPL39, PPA2, HMGCL, WDR54, MARVELD1, MRM3, ELAC2, TEFM, MORC4, BCKDHB, CDRT15L2, LACTB, COASY, CRAT, COQ4, HTRA2, PTPN14, SLC25A3, ME3, ATP5MC3, LMAN2L, FDPS, C6orf136, SIVA1, SCO1, D2HGDH, OTC, FAM162B, BTG1, ABAT, NDUFAF6, ABHD10, ABCD3

Column: 41594_2026_1876_MOESM14_ESM.xlsx-ED_Fig_1b-MitoFates; 41594_2026_1876_MOESM14_ESM.xlsx-ED_Fig_1c-MitoFates
Genes (181): METTL17, RIPOR1, OGDH, RADIL, ACSF2, EXOG, LEUTX, CPS1, CYP27B1, FPGS, HSPD1, ZSWIM2, CPT2, GTPBP6, HADHB, PTCD3, COQ2, COQ6, TCAIM, DDX28, CHDH, IFT74, VIM, ATP5F1B, MTG2, MRPL1, MTPAP, DECR1, TRAPPC5, PXMP2, UQCRC2, THNSL1, CSKMT, AUH, HSCB, ASPDH, DFFB, MICU3, WDR54, FAHD2B, GHITM, LRPPRC, MTFMT, ACSS3, GATM, ACOT11, MPV17, RPL15, TRAP1, MAIP1, PRDX5, ETHE1, ECHS1, MRPL46, PTS, LYRM4, MRPL54, PDHA1, FDX1, PRORP, ALDH5A1, SARS2, AFG1L, MRPS34, FAM47E, DIABLO, EHHADH, FAM185A, ALAS1, TUFM, MRM1, ECHDC2, XPNPEP3, CADM2, NOCT, GSR, GLUD1, WSCD2, LAP3, MARCHF9, COQ5, CBR3, CDK17, SCO1, PCBD2, COQ10B, GLUD2, NUDT13, MICU2, OXNAD1, MTRF1L, SDHC, POLDIP2, AARS2, DOCK9, ACADVL, OTOP3, LMAN2L, GLYATL1, NIPSNAP3B, TICRR, GLYATL1B, ACOT9, NGB, HOGA1, HSPA9, IDH2, COA8, CCDC70, THEM4, ATP5F1D, PDP2, SLC22A31, BOLA3, HDHD5, CDRT15, AMT, COQ10A, ADPRS, ACSM1, ATP5MC2, ALDH1L2, SUCLG2, FAHD2A, RERG, DLD, KCNJ14, MRPL34, NDUFV3, NDUFAB1, GUF1, IQCF6, BCKDHA, OGG1, RPUSD2, CHPT1, COX6A2, SLC7A3, MRPS22, NUP188, NIPSNAP1, GCNT1, DLAT, TMEM101, REPIN1, IDH3A, MARS2, PDP1, NDUFAF1, ACAD8, DMRTC1, KCNS1, NDUFB11, MRPL51, DNAJC30, CCNP, RPS15A, LIAS, METTL25B, SLC25A3, PTPN21, RFT1, OXLD1, ALDH2, COX8A, BDH1, DHRSX, ABHD10, COX5A, CIT, B4GALT6, C8orf82, COQ7, CYP27C1, FCF1, SUCLA2, TMEM143, PDK1, TPH2, FTMT, SLC25A1

Column: 41594_2026_1876_MOESM14_ESM.xlsx-ED_Fig_1b-TargetP2; 41594_2026_1876_MOESM14_ESM.xlsx-ED_Fig_1c-TargetP2
Genes (164): RMND1, ACSF2, NDUFAB1, MTRF1L, RBFA, MPV17, IDH2, COX6A2, ATP5F1D, ISCU, COX5A, NT5DC3, PMPCA, GUF1, GATM, TRMT5, MTIF3, HSPD1, TRAP1, MRPL21, XPNPEP3, C15orf40, DGUOK, SARM1, ZNF395, COQ3, IMMT, APOO, FASTKD4, SCO1, CCDC51, MORC4, PDHA1, GPX1, ACAT1, DNAJC30, LAP3, NAGS, MRPS31, HTD2, MRPL1, NDUFAF7, MRRF, TMEM143, GRPEL1, LRPPRC, HSCB, MAIP1, TFAM, DHTKD1, AUH, MRPL54, MTERF4, GCSH, PNKD, THEM4, BBS2, BCAT2, PCCB, ACAD8, ALDH2, COQ8B, RIPOR1, ATP6V1B2, RPUSD4, METTL17, SDHAF2, ATPAF2, GTPBP6, BCKDHB, SSU72L2, CYP11B2, TARS2, MTG1, PDK1, COQ5, BCO2, TMEM65, ACSM2B, ATP5F1B, MRPS15, ALDH5A1, NIPSNAP1, BDH1, PRDX3, ACADVL, AARS2, TUFM, MCCC2, PGS1, CSKMT, MRPS2, FASTKD5, TCAIM, MRPS27, SSU72L4, PRDX5, SSU72L5, LOC124906262, SSU72L3, NDUFV3, LACTB2, SUCLG2, IDH3A, FTMT, ECHS1, GLUD2, ACAD9, CPS1, HDHD5, MIMS1, UQCRC2, ACSM5, PTCD3, NOCT, MRPL53, PCK2, ABCB7, OGDH, FAM185A, MTFMT, DLAT, FDX2, THNSL1, CHDH, MRPS22, MARS2, MTPAP, CLPP, ATP5IF1, CMPK2, DBT, SARS2, GLS, ECI1, DECR1, MRPL49, MRPS11, SSU72L6, DLD, NDUFS6, SSU72L1, SPG7, ALDH1L2, NUBPL, MRPS35, BOLA3, ACSM2A, DNAJC4, GHITM, UQCC1, GRSF1, PCCA, MMADHC, GLUD1, MICU3, SLC30A9, CCDC70, IDH3B, DIABLO, ATP5PB, TWNK, HSPA9, AFG1L
